Source: Rummagene, which extracts columns of genes from supplementary tables. Genes are given as human symbols even where the study used another organism, and not in the table's order.

Genes (61): ABL1, ACTB, AKT1, AKT2, AR, BUB1B, CBL, CDC42, CDK4, CREBBP, CTNNB1, CXCR4, EGF, EP300, FOS, FYN, GNB1, HDAC2, HIF1A, HRAS, HSP90AA1, HSPA8, INS, IRS1, JAK2, JUN, KRAS, LCK, MAP2K1, MAPK1, NF1, NFKB1, NFKBIA, NOTCH1, NR3C1, NRAS, PIK3CA, PIK3R1, PPARG, PPP2CA, PPP2CB, PPP2R1A, PPP2R5D, PRKACA, PRKCB, PRKCD, PSMA1, PSMA7, PSMD1, PTEN, PTPN11, RAC1, RAF1, RB1, RELA, RHOA, SKP1, SMAD4, SRC, STAT5B, TP53
Column: ECAM2020-4782470.nxml--Gene_symbol
Caption: By analyzing and calculating the network characteristic values, 61 key network nodes were selected (**Table 3**)  Information on 61 key hub targetsPRKCBPSMA1RB1HDAC2SKP1PSMD1BUB1BGNB1CBLNFKBIANR3C1STAT5BPSMA7PRKCDAKT2CXCR4PPARGSMAD4CREBBPACTBRAC1PPP2R5DIRS1PRKACACDK4HSPA8LCKABL1HIF1AFYNARNF1RAF1PTPN11MAP2K1PPP2CBNFKB1RHOAFOSEP300JAK2NRASNOTCH1PIK3R1RELACDC42JUNPPP2R1APIK3CAPPP2CAEGFINSHSP90AA1KRASSRCMAPK1PTENHRASCTNNB1AKT1TP53

Paper: PMC7439204
